Source: Rummagene, which extracts columns of genes from supplementary tables. Genes are given as human symbols even where the study used another organism, and not in the table's order.

Genes (9): ADM, BNIP3L, HIF1A, SLC2A1, ERO1A, POFUT4, NDRG1, P4HA1, KCTD11
Column: Table_1.xlsx-Sheet1-GENE
Caption: sequences in our study were purchased from Tianyi Huiyuan (Wuhan, China) and shown in **Supplementary Table 1**  The primers used for quantitative real-time PCR (qRT-PCR) and plasmid sequence  Click here for additional data file

Paper: PMC8247946
